Source: Rummagene, which extracts columns of genes from supplementary tables. Genes are given as human symbols even where the study used another organism, and not in the table's order.

Genes (31): TFPI2, GNPTG, ENO1, NPPC, HSPE1, IDH3A, TUBB3, ATP5F1A, PSMA6, PEBP4, CLU, CRTAC1, IRF4, ATP5F1D, SPESP1, PEBP1, PTGDS, TIMP2, QSOX1, AK1, TIMP1, CCT8, LGALS3BP, ALB, CCT5, SPP1, ELSPBP1, NT5E, TPI1, MDH2, PRDX5
Column: supplemental_tables_eklein_bor_ioac031.xlsx-Supplemental_Table_S1-GENE_NAME
Caption: many aspects of fertility, from spermatogenesis to embryo development, as depicted in Figure 1B. **Supplemental Table S1**  Click here for additional data file

Paper: PMC9113469
